Paper: PMC6990558
Source: Rummagene, which extracts columns of genes from supplementary tables. Genes are given as human symbols even where the study used another organism, and not in the table's order.

Column: 40478_2020_879_MOESM2_ESM.docx-0-Gene
Caption: DLB, we also report on variants in GBA and APOE, as well as the PLCG**2**  Additional file 2: Table S2. Neurodegenerative disease-causing genes and DLB risk genes analysed in this study. Genes known to cause neurodegenerative diseases are presented according to the mode of inheritance of the respective mendelian disease. Genes such as PARK2, FBXO7, SYNJ1, and DNAJC6, among others, are commonly referred to as parkinson’s disease genes, although the clinical and pathological characteristics may be atypical in some cases. FTD/ALS - frontotemporal dementia/Amyotrophic lateral sclerosis, CADASIL - Cerebral arteriopathy, autosomal dominant, with subcortical infarcts and leukoencephalopathy, CARASIL - Cerebral arteriopathy, autosomal recessive, with subcortical infarcts and leukoencephalopathy *Both TMEM230 and DNAJC13 have been hypothesised to be the cause of Parkinson’s disease in the same family
Genes (58): HNRNPA2B1, DNMT1, ATP1A3, MAPT, PRNP, TREM2, TYROBP, PLA2G6, DCTN1, DNAJC6, FUS, VCP, VPS35, GBA1, NOTCH3, POLG, PRKAR1B, APOE, ATP6AP2, SQSTM1, PSEN2, ATP13A2, RAB39B, FBXO7, GRN, CYLD, PSEN1, HTRA1, TH, CHCHD2, VPS13C, UBQLN2, TBK1, ITM2B, PINK1, COL4A1, HNRNPA1, CSF1R, SNCB, MATR3, APP, TARDBP, PRKN, PARK7, PLCG2, SPG11, LRRK2, PANK2, TUBA4A, TIA1, CHMP2B, OPTN, CHCHD10, GCH1, SNCA, SYNJ1, SERPINI1, CCNF

Column: 40478_2020_879_MOESM3_ESM.docx-0-Gene
Caption: thus less likely to be fully penetrant, disease-causing alleles, are reported in Additional file **3**  Additional file 3: Table S3. Variants identified in the studied DLB cohort that have been previously reported in disease and have a gnomAD european allele count > 5. GnomAD NFE AC = gnomAD non-Finnish European allele count. GnomAD NFE AN = gnomAD non-Finnish European allele number. GnomAD Total MAF = gnomAD all populations minor allele frequency
Genes (19): VCP, TYROBP, FUS, SNCA, PSEN2, TBK1, LRRK2, POLG, CHMP2B, GCH1, CHCHD2, NOTCH3, GRN, TARDBP, PSEN1, SQSTM1, APP, COL4A1, DNAJC13

Column: 40478_2020_Article_879.nxml--Gene
Caption: from the HEX dataset. These variants were identified in APP, CHCHD2, DCTN1, GRN, MAPT, NOTCH**3**  Variants found in more than 1 DLB case, that were present in 5 or less individuals from the gnomAD exome dataset of non-Finnish EuropeansPARK2VPS13CTUBA4ADNAJC6VPS35
Genes (5): VPS35, DNAJC6, TUBA4A, VPS13C, PRKN
